Source: Rummagene, which extracts columns of genes from supplementary tables. Genes are given as human symbols even where the study used another organism, and not in the table's order.

Genes (20): ACOT7 ADM5 ARMC6 ATP1A2 BCAM CAMKV CTSW DDX54 DHRS7B EMILIN2 FCGRT HMCES PRIM2 PTPRF RIMS3 RNASEH2B RPS3 SLC15A2 TRH VAV1
Column: jast-66-4-663-suppl2.xlsx-TableS3-Unnamed_1

Genes (54): ACOD1 ADM5 AGRN ALDH3A2 ANAPC7 ARHGAP17 ASPM CATIP CCL8 CCNO CD274 COPG2 COXFA4L3 CTSL CXCL8 CYP7A1 E2F8 EMC2 EZH2 FCGR1A FHOD3 FIP1L1 FNDC1 GIMAP2 GRIPAP1 HAUS5 LMNA MAP7 MAPK15 MFAP5 MMAA MMP8 MPDZ NDUFS8 NEU4 NFYC OSBPL2 PABPC1 PI15 PLA2G7 PLCE1 PPP2R5B S100A6 SLAMF7 SLC5A10 SORCS3 SPINK1 TRH TRPM6 TSC2 TSEN2 UCP3 USP16 WDR49
Column: jast-66-4-663-suppl2.xlsx-TableS4-Unnamed_1

Paper: PMC11331363
